Paper: PMC11882567
Source: Rummagene, which extracts columns of genes from supplementary tables. Genes are given as human symbols even where the study used another organism, and not in the table's order.

Column: Table1.xlsx-Sheet1-Table_S1_Primers_of_genes_in_this_research_for_qRT_PCR
Genes (8): ACTB CANX CARHSP1 CFL1 DCN GPX2 PIGO SLPI
